Gene lists read by software from the paper's tables and supplementary files (Rummagene). Names were converted to human gene symbols, whatever the organism studied; row order is not kept.

Genes (38): ABCC3 ADH7 AHRR AKR1C1 AKR1C3 CABYR CBR3 CFAP100 CYB5A CYP1A1 CYP1B1 CYP4Z1 DNHD1 GAD1 GLI3 GPRC5A GRM1 HTR2B JAKMIP3 KCNA1 LHX6 NR0B1 NRG1 PIEZO2 PLAG1 PPP4R4 PRDM11 PRKAR2B RASSF10 REEP1 SAMD5 SCGB1A1 SCGB3A1 SLITRK6 THSD4 TMCC3 UCHL1 USP27X
Column: 41598_2018_Article_33986.nxml--Gene_Symbol
Caption: patients, and Stage I and II patients who consumed less than 50 packs/year (Table **8**)  Comparison of relative expression of 44 candidate genes between healthy controls (smokers and non-smokers) and COPD smoker patients (stage I and stage II) in number of pack of cigarette per year, separately1.THSD4NRG1SCGB1A1AHRRCYP1A1CYP1B1PRDM11CBR3AKR1C1AKR1C3HTR2BGRM1CYP4Z1UCHL1CABYRGPRC5ACCDC37GLI3ABCC3SAMD5RASSF10USP27XNR0B1PLAG1SCGB3A1LHX6LINC00942REEP1C6orf164LINC00589JAKMIP3LINC00930DNHD1TMCC3ADH7PRKAR2BGAD1LOC338667CYB5APIEZO2SLITRK6KCNA1LOC10050756010.

Genes (37): ABCC3 ADH7 AHRR AKR1C1 AKR1C3 CABYR CBR3 CFAP100 CYB5A CYP1A1 CYP1B1 CYP4Z1 DNHD1 GAD1 GLI3 GPRC5A GRM1 HTR2B JAKMIP3 KCNA1 LHX6 NR0B1 NRG1 PIEZO2 PLAG1 PRDM11 PRKAR2B RASSF10 REEP1 SAMD5 SCGB1A1 SCGB3A1 SLITRK6 THSD4 TMCC3 UCHL1 USP27X
Column: 41598_2018_Article_33986.nxml--Unnamed_1

Genes (484): ABCA13 ABCB6 ABCC1 ABHD2 ABL2 ACADM ADAMTS15 ADARB1 ADCY2 ADGRA3 ADH7 ADM AFAP1L1 AGR2 AHRR AKAP12 AKAP7 AKR1B1 AKR1B10 AKR1C1 AKR1C3 ALDH1A3 ALDH3A1 AMT ANGPT1 ANO4 ANTXR2 ANXA3 AP2B1 APCDD1 APOBEC3F APPL2 AR ARFGEF3 ARHGAP6 ARHGEF26 ASCL3 ASTN2 ATG9B ATP10B ATP13A4 ATP2A2 ATP6V0A4 ATP6V1B1 B3GNT6 B4GALT4 BCL2L14 BICDL1 BPIFB2 BTG4 C12orf75 C14orf132 C3 CA12 CA8 CABYR CAMK2D CATSPERB CBR1 CBR3 CBX7 CCDC117 CCDC184 CCDC8 CCDC81 CCHCR1 CCL2 CD109 CD44 CDC42EP3 CDC42EP5 CDK14 CDKN1C CDON CEACAM5 CEACAM6 CENPM CEP68 CHST10 CHST15 CIMIP2C CLDN1 CLDN10 CLDN8 CLEC5A CLIP4 CNBP CNGB1 CNN3 CNTD1 COL9A2 CREB3L1 CRISPLD2 CSGALNACT1 CSTA CX3CL1 CXCL14 CYP1A1 CYP1B1 CYP4F11 CYP4F12 CYP4F2 CYP4F3 CYP4X1 CYP4Z1 DEFB1 DEGS2 DGKA DLL1 DNAH5 DNAJC12 DNER DPYSL3 DTNA DUOX2 DUOXA2 DYRK2 EFEMP1 EFHD1 EGF EID3 ELFN2 ELL3 ENTPD3 ENTPD4 EPAS1 EPB41L2 EPDR1 EPHX3 EPOR ERP27 EVC FAABTP FABP6 FAM110C FAM117A FAM3B FBN1 FBXL7 FCGR2B FERMT2 FGFBP1 FHAD1 FHOD3 FKBP11 FLRT3 FMN1 FMO2 FMOD FNIP2 FOLR1 FOXA2 FRMD4A FTH1 FTO FUT3 FUT6 FXR1 FXYD1 G6PD GAB1 GAD1 GALE GALNT12 GALNT5 GALNT6 GALNT7 GAS6 GCLM GCNT3 GLI3 GLS GMDS GMNN GNAI1 GPRASP1 GPT2 GPX2 GRSF1 GSR GXYLT2 HEY2 HGD HHLA2 HK2 HLF HMG20A HNMT HNRNPDL HNRNPU HOATZ HRK HSD17B2 HSD17B8 HTATIP2 HYI IL12A IL1B IL1R2 IL20RA IL4R INSR IP6K3 IRF2BP2 ITGA6 ITGA9 ITLN1 ITM2A JAKMIP3 JPT1 KANK1 KCNA1 KCNB1 KCNMB2 KCTD12 KDELR3 KDM5A KIF21A KLF12 KLF13 KLHDC7A KLHDC8A KLHL8 KRT13 KRT6A LAMA2 LAMC1 LEPR LHX6 LMO4 LOXL4 LRP2 LRP8 LRRC31 LRRC8D LTBP1 LTF MAGI2 MALL MALT1 MAOB MAP1B MAP3K20 MB MCUB ME1 MED30 MEP1A MFSD2A MGP MLKL MMP12 MSRB1 MT1F MT1G MT1X MT3 MTHFD2 MUC12 MUC5AC MUC5B MUCL1 MYDGF MYO5B MZB1 NADK NAV1 NAV3 NCOA1 NECTIN3 NEDD4L NEK6 NEURL1B NFIB NICOL1 NMNAT2 NOL3 NPAS3 NQO1 NR3C2 NT5E NUCKS1 NXN OSBPL3 OSBPL6 OSGIN1 OSM PANK1 PAPSS1 PAX1 PCDH17 PCDH20 PCSK6 PDE7A PDK4 PEG10 PER2 PEX13 PGD PGRMC1 PHACTR2 PHEX PHLDA1 PIAS1 PIEZO2 PIP5K1B PIR PKIB PLAG1 PLAU PLCL2 PLEKHA3 PLEKHF2 PLEKHG4B PLK2 PLPP3 PLSCR4 PMEPA1 PNP POU2AF1 PPP1R16B PPP1R3B PPP4R4 PRAG1 PRDM16 PRKAR2B PRKCA PRKX PROM2 PROS1 PRUNE2 PSIP1 PTAFR PTGER4 PTGFR PTPRH PUM2 RAB27B RAB40B RAB6B RAI2 RASSF10 RBMS3 RCOR3 RDH10 RFC3 RHOBTB3 RHOU RIPOR3 RNF175 RNFT2 RPSA RSBN1 RTN4RL1 S100A10 S100A14 S100A16 SCARA3 SCD5 SCG2 SCGB3A1 SCNN1G SEC14L3 SEMA5A SERP1 SERPINB13 SERPINB8 SERTAD4 SESN3 SETBP1 SFN SFRP2 SGCE SH3D19 SH3RF2 SHANK2 SHROOM1 SIAH3 SLC19A2 SLC23A1 SLC28A3 SLC29A1 SLC2A1 SLC41A1 SLC51A SLC6A6 SLC7A11 SLC7A2 SLC7A5 SLIT2 SLITRK6 SMARCA1 SNED1 SNTB1 SOCS6 SOX5 SOX9 SPAG9 SPDEF SPP1 SPRR1A SPRR1B SPRR3 SPRY1 SPRY2 SRD5A1 SRGAP3 SRPX2 SRXN1 SSBP2 ST3GAL4 ST3GAL6 STEAP4 SUSD4 SYNE3 TALDO1 TCF4 TCF7L1 TCN1 TEF TENM4 TET3 TFEB TFF1 TFF3 TFPI2 TGM3 THBS1 THSD4 THSD7A TIMP1 TIMP3 TKT TLE1 TLR5 TMCO4 TMEM178A TMEM200C TMEM45A TMEM45B TMEM65 TMEM97 TMEM98 TMOD2 TMPO TMPRSS3 TNNT3 TNRC6C TNS3 TPM2 TRERF1 TRIM7 TTC16 TTC39C TXN TXNDC16 TXNRD1 U2SURP UCHL1 UGT1A6 ULK2 UPK1B USP13 USP27X USP51 VEPH1 VGLL3 VPS13D WDR91 WEE1 WFDC1 WFDC6 WNK4 WNT5B YAP1 ZBTB16 ZFP82 ZFTA ZHX1 ZNF423 ZNF467 ZNF608 ZNF626 ZSCAN26
Column: 41598_2018_33986_MOESM1_ESM.xlsx-Sheet1-AADAT
Caption: Dataset 1

Paper: PMC6202402
